Source: Rummagene, which extracts columns of genes from supplementary tables. Genes are given as human symbols even where the study used another organism, and not in the table's order.

Genes (8): CAMKV, GABRA5, GAPVD1, LHX9, MAPKAPK2, MYH9, NSD1, PRPF8
Column: 41598_2020_Article_72101.nxml--Gene_s
Caption: Supplementary Table 1, 10.91% of all individuals with GE (N = 6, Supplementary Table **2**)  Pathogenic, likely pathogenic, and variants of uncertain significance in individuals with PNES7 genes9 genesPAFAH1B1, METTL16NSD139 genesGABRA5LHX9MAPKAPK2CAMKVGAPVD1PRPF8MYH9

Genes (31): ADCY1, AP1B1, ASAH1, CACNA1I, CLOCK, EYA3, FAT3, FBN2, FLNA, GRIA1, GSPT2, HECW2, HSPA12A, KCNG1, KCNH1, KCNQ5, KDM5A, LRRC4, MED12L, MTOR, NDST1, NFKBIZ, NUP85, OLFM1, PIP5K1C, PPFIA3, RDX, SLTM, SPHKAP, SZT2, TCOF1
Column: 41598_2020_72101_MOESM1_ESM.docx-0-Gene_s
Caption: Individuals in this study were **4**  Supplementary Information 1

Genes (5): DSP, GRAMD4, PPFIA3, SAMD4B, SMCHD1
Column: 41598_2020_72101_MOESM1_ESM.docx-1-Gene_s
Caption: Individuals in this study were **4**  Supplementary Information 1

Paper: PMC7495430
